Paper: PMC3157269
Gene lists read by software from the paper's tables and supplementary files (Rummagene). Names were converted to human gene symbols, whatever the organism studied; row order is not kept.

Column: ijbsv07p0947.nxml--Gene
Caption: in the dynamic regulation of the extracellular matrix and vascular permeability was identified (Table **4**)  DE genes and their relation to tissue remolding and inflammationExtracellular matrix homeostasisTIMP1PLOD1CSPG2ADAMTSL3LAMC1ADAMTS20ST14MMP28NDST4TGFBIVascular permeabilityLRP11LRP8SELLSCPEP1ANGPTL4PLVAPComplement systemCLUPFCC3Immune cells recruitment and activationCCL2CSF1CCL4LCLECL1IL1RAPCCR5MPP1PPBPPF4
Genes (6): C3, EMP1, DDIT3, TNF, CCL2, GLRX2

Column: ijbsv07p0947.nxml--Gene_symbol
Genes (26): VCAN, ADAMTS20, NDST4, LAMC1, CCR5, CFP, MMP28, ANGPTL4, LRP8, CSF1, TIMP1, SELL, PF4, PLOD1, ST14, PPBP, ADAMTSL3, CCL2, SCPEP1, MPP1, CLU, IL1RAP, TGFBI, PLVAP, C3, LRP11
